Gene lists read by software from the paper's tables and supplementary files (Rummagene). Names were converted to human gene symbols, whatever the organism studied; row order is not kept.

Genes (770): KDELR2 GPR137B HMGA1 GNG10 SNAI2 SERTAD3 HNRNPK GPBP1L1 SLC17A5 GPATCH8 NR3C1 MSL2 H3-3B NME4 HSPA4L PDGFRA PAFAH1B1 EEA1 RBBP6 RNF217 RAVER2 PDLIM7 SPTSSA TSPAN5 ZNF207 CDC25B ERH CPD CERS2 ALDOA C5orf24 CHTF8 ANKRD27 CDK6 CBL HIF1A MBD1 GAPVD1 KIF5A KLK1 DNAJC1 CCNE2 CDC37L1 LAMC1 ABHD10 MPHOSPH9 PIP5K1A LRRC1 NEK9 ZFP36L2 C1orf21 ICMT CCDC71 VAMP3 CEBPA CORO2B RAB11FIP1 LIF GIGYF1 MTCL2 TMBIM1 RARG HADH PHF20L1 NET1 FERMT2 AZI2 RARA SSR1 AP2A1 NDFIP1 SLC9A6 GTF2H1 TRA2B LITAF PHKB GPCPD1 ZNF385A OAF MEX3C LRRFIP1 F11R DNAJC8 DCUN1D4 SMAD4 DIMT1 ENAH SSH2 CAPRIN2 PIM1 ZEB2 HDHD2 CCNG1 CTNND1 TSN SYS1 NT5DC1 DCAF12 NR1D2 MRPS25 WNT1 COPS7A WNT3A SCD DPYSL4 RNF4 SLC15A4 FZD8 GOLPH3L NFIB TMEM184B ZMYM4 GAS2L1 ARPC5 CUL2 DESI2 PPP1R12B UBE2B GPC4 WAPL FAM53B DHCR24 RASSF5 CANX SEC11A MAN2A1 SGMS1 MAD2L2 BRD4 YEATS2 DHFR AP1S1 KRT7 OGT ZBTB4 AK2 TRIO FAM76A ZFP36L1 CD2AP SMAD5 PTPN1 GSE1 PPM1D GLCE SOCS4 ACTR8 ESRRA RPIA CLSTN1 CALM1 JUN TIMP3 GPR85 SOX4 KLK10 FBN2 KLHL3 CRKL CCNT2 ARPC1B ACBD3 TLN1 HOXC6 AZIN1 MKRN1 VPS45 AGPAT5 CHIC1 SMCO4 FOXN3 SPOPL HSDL2 MYO10 CPSF6 MID1IP1 ZFYVE9 JARID2 HNRNPF MIGA2 DYNC1LI2 RAB21 ASXL2 HERC6 MSH2 MBNL1 THOC2 KATNA1 ARFIP1 LENG8 ECI2 CREB5 AHR NR3C2 HSPA1A UGP2 SP1 CTDSP2 OXSR1 PPP3CA SLC31A1 PTBP3 CFL2 UBE2V1 PGF ITPR3 PDIA6 CYP1B1 LARP4B MIEF1 GOPC FBXO22 RHOG ATP2B1 MYH9 CHSY1 FA2H MARCKS STX10 KPNA6 CSNK1D ERBB3 PTBP1 CASP3 CASP2 SCAF1 CRIM1 SPRED1 PFDN4 RNF44 RNF125 PDCD4 CNNM4 ARAF HMGA2 COPS7B ARHGEF1 AURKB TNFRSF21 PPIF DYRK1B CD164 PRDM4 CCSAP BTG3 HTATIP2 PPARGC1A MARF1 SLC35B3 BLOC1S6 ZNF143 HACE1 LDLR RSBN1 PPP6C IRF2BP2 BCL11A CAPN2 SENP1 DYRK1A BIRC6 STK4 RAP2B SIN3A UGDH GPR63 E2F5 SKAP2 RNF38 LATS2 MAPK1IP1L ABI1 ARRDC1 CPEB2 SERP1 CADM1 APEX2 TOPORS CDCA4 HIPK1 CBFB TRIP11 CHAC1 PPP2R5C LRP6 FCHO2 MMGT1 PEX5 USP25 DLL4 PEA15 PRKD3 FGF9 SNTB2 NOTCH2 RAB22A MIMS1 OMA1 SHC1 SENP8 TRIM29 DEK MTFR1L RTF1 BMP1 RTKN2 MAPK14 GNPDA2 NID1 CYP26B1 GGNBP2 YTHDC1 MTMR6 WDTC1 TXNRD1 RYK BTG2 MYC WEE1 TWIST2 STX2 NEK6 ANAPC16 DNM2 SPDEF SP3 GUCD1 PMS1 SRPRA MAPK4 LPCAT3 BTBD7 ZSWIM3 TRPS1 SPTLC1 QKI CDCA7 FEM1C CHST14 ZMYND11 PAN2 LYSET ARL8B N4BP1 SERPINB6 RRBP1 CRAMP1 MCL1 SMG1 FAM177A1 ZNF644 DVL2 PRIM1 YY1 SLC16A2 LPIN1 RIDA MYCN CREBRF CLOCK CCN2 UHMK1 ZEB1 PAK1 G3BP1 MLLT3 ZNF281 MTF1 IVNS1ABP YWHAH TCAIM TSPYL2 SGK1 TMEM168 NUFIP2 SMG7 TARBP1 SLC25A30 POLR3G MAP2K1 CCND2 NDUFA8 EDA TAB3 RAB14 FAM81A CHRNE PLSCR3 XPO5 SLC16A1 TRIP10 CARD8 HOXA3 BAZ2A TPD52 MUC1 FAM184A SURF4 TBK1 TPPP3 IKZF4 NPTX1 SPPL3 LSM14A CLDND1 BACE1 WASL TEAD1 SIAH1 AKAP11 GNAI2 MAP3K4 AGO1 SRGAP1 SRF RELA RTKN TUSC3 ZNF559 BNIP2 LEF1 ZDHHC7 SLC35A1 PTP4A1 PHF1 MTNAP1 FMN2 CLINT1 HOXA10 ABHD5 HNRNPH3 NFIC CREB1 RANBP3 VCF1 RAB10 SEMA4C PGRMC2 RAD51C DLK1 ITPRID2 ERF GNAI3 MMP3 C19orf47 KANSL1 PODXL TSPAN15 DCAF6 ECHDC1 UBR3 KLF4 PURB DACT1 TGFBR3 TMEM97 AP2M1 SH3BGRL2 CCDC25 PRP4K ATP6V0A2 RARB TBC1D19 CYRIB UBE2J1 LHFPL4 IFRD2 GIT1 TBC1D9B ANXA8 ZCCHC24 BCL2L11 MECP2 PPIP5K1 CCNE1 DNAJA2 USP48 EVI5L TP63 ELF4 CD59 ARFGEF3 SWAP70 DCP2 MBNL2 PDCD6IP OSGEPL1 SLC39A13 PRKAR2A AP1M2 TJP2 RHOC BACH2 AEBP2 JMJD1C BMPR2 KATNBL1 C11orf58 XRN2 SERTAD4 PARP16 TBP TBPL1 CDC25A TMCC3 CIC ISCU SIRT1 PALLD OSBPL8 SRSF5 TLE4 ZNF622 INO80C IQGAP1 CAV1 HOXC8 MED1 SPARC PTPN12 PPP1CC MAP2K7 CCNG2 HMOX2 ELAVL2 CRTC1 CPNE3 PUM2 ZFHX4 RAB7A GAS1 MET MINK1 CDV3 NPEPPS RNF41 BNC2 PLOD3 SOCS6 CERS6 PDE4D HAPSTR1 SDAD1 STXBP3 CCNA2 ZCCHC3 CLTC PRDM2 ANKRD13C ZBED3 CDK4 BCL9 CBFA2T2 NUMBL HIC2 HIPK3 DEPDC1 C1orf198 HNRNPU MNT ARHGEF2 SIPA1L2 BLOC1S2 CAPRIN1 CCND3 FJX1 EPC2 AP1AR ISOC1 GABARAPL2 TACC1 SRSF1 TSKU RBMS1 RREB1 LUZP1 THAP11 AKT1 TIA1 E2F7 DDX3X CHEK1 AHRR DFFB ZFP91 CHODL SYPL1 SLC16A14 IGF1R VAMP2 VAT1 SUCLG2 KANK1 RAD23B TCF12 HOXB7 KIF21A TCF20 BCL2 ANKFY1 SOWAHC COPS2 GTPBP2 ELOVL1 NAA25 ZNF217 RERE SON DCTD MYLIP HSPA13 RHOT1 MAP7 AXIN2 TOM1L1 JAG1 ATF7IP HYCC2 MTMR4 SLC2A3 NFATC1 CNTNAP2 CAMTA1 APC EFNB1 SNX27 CSDE1 PTPN9 SLC71A2 PTTG1IP PGM1 HEBP2 LRIG2 MAP2K4 GINM1 SSR2 TSC22D4 SLC30A7 CTDSP1 SLC22A5 GTPBP8 RASA1 ELK3 EID1 MAPRE1 SMAD7 SPRYD7 UHRF1 SRPK1 CPAP PRKD1 SLC39A10 MMP9 RNASEL RDH10 ARHGAP35 JAKMIP1 EMC4 ITGB4 DLG5 PHLPP1 CASP8AP2 SNX16 PNN MTPN TLCD3A RRAS PDCL FNDC3A CREBL2 FZD5 FBXO28 SAR1A TRA2A ADGRL2 ROCK2 FAM167A DEDD GNAI1 PLAG1 RNPEPL1 PEG10 VEGFA BDNF RUNX1T1 RNF144B CTDSPL MYB KIF23 STOM CTSC HMGXB4 CDH11 UBP1 MYCBP GSN USP14 HAS2 SRRM2 B4GALT1 SPEN VEZF1 RPS6KB1 CAPZA2 TLK1 MIDEAS COXFA4 ARHGAP29 ACAA2 SUPT16H CDC14B NUCKS1 NIBAN2 PLP2 XPO7 ARHGAP1 CCND1 PKIA TENT2 MLEC LMNB1 GATA3 SREK1 HNRNPA2B1 CAMSAP1 ELOVL2 RAB11FIP2 SATB2 BCL2L2 TMOD3 KLF11 NFAT5 CCNL1 MOB3B E2F3 STK24 CDK17 UBE2Q1 WIPF1 LDLRAP1 MAZ SNIP1 PAPSS2 FSCN1 SHLD2 MDFIC ARFGAP2 RETREG2 PTPRM INPPL1 EYA4 HADHB ANXA5 SYNGR2 ATP6V0E1 PJA2 RFFL KLHL24 GOLGA5 ALDH9A1 USP46 SLC71A1 RDH11 ARHGDIA ACTG1 USP15 NAA15 RECK POGZ ODF2
Column: 1479-5876-11-169-S3.xls-Sheet1-Unnamed_1
Caption: and prediction algorithms. Number of target genes for each dataset is listed in Table **3**  Additional file 3Entrez IDs and official symbols of targeting genes for DE-miRNAs of each datasets  Click here for file

Genes (695): UBR3 HOXB7 TLK1 ZNF644 SATB2 GRB2 OSMR CHSY1 DR1 DDX3X SOCS6 SP1 KLK10 CCNG1 CLPX PTPRD STK4 GTF2H1 PRIM1 MTPN CCN1 SYS1 TCF20 MMGT1 GALNT7 CCAR2 RNF145 DYRK1A NUMBL VAMP2 LMBR1L EN2 GPR85 CNTNAP2 PDCD4 MBNL2 UBE3A FAM81A ISL2 TGFBR3 TULP4 MEIS1 SP3 TP63 NFIA TXNRD1 SOX4 RRAS DCP2 RAB11FIP2 RHOC KPNA3 ZEB2 KIF5A C1orf21 E2F5 CPD VAT1 MAP3K3 ATP1A2 ICMT MRFAP1 EGLN3 CCND3 RNF144B SYVN1 SMG7 CALM3 SDC1 TNPO1 PMS1 PPIF CDKN2B RAD51C BAZ2A RDH11 FOXP1 SH3BGRL2 FOXO1 MAP2K7 ENAH XPO6 YTHDC1 SMAD4 HAPSTR1 RAB21 NT5DC1 TOP1 NBEA AGO1 CDK6 RECK AP2A1 ZCCHC3 FBXO28 AKT2 HSPA1A CLTC CASP3 MAF1 SOBP SPRYD7 FOXP4 MET KIF21A TBPL1 SLC10A3 CTSC LMNA SMAD7 MTNAP1 BMPR2 NFATC2IP PPARGC1A RNF125 SPTLC1 CDH11 PCGF3 CSRNP2 HMOX2 PHF21A DNAJA2 LRRC59 ZNF559 PPP1R15B TMEM109 SLC45A3 STAT5B BAP1 CD320 ROCK2 ARL8B COPS7A ETV6 RAB6B PDS5A COLEC12 ARFGAP2 SAR1A MBD1 TLE4 GIT1 INPP5D BCL9 YAP1 HEXIM1 BOD1L1 SPRED1 PRDM1 HNRNPAB XPO5 PURB CYRIB WNT3A CADM1 YWHAH HACE1 WWC1 KCTD12 PALM ARL5B HERC6 MIGA2 GNAI3 HDAC4 MYCN ANK2 BACH2 IRS2 UBE2D3 CREBRF CASP2 SMARCD2 KANSL2 AP2M1 RABIF SIAH1 ATXN1 ADM ERBB3 WDR37 SRF SPPL3 CALM1 FOXN2 DIMT1 DYNC1LI2 KBTBD8 MNT H3-3B ETNK2 TCAIM CREB5 GPR63 CAPRIN1 ZFHX4 DNAJC16 SOCS1 ADGRL2 GPATCH8 UBAP2 SEMA6A KPNA6 CAMSAP1 USP15 YTHDF1 SALL1 IKBKE SLC7A1 GRSF1 AXIN2 PPP2CA MATR3 RNF41 LEF1 CELF2 KIF23 E2F3 SYAP1 GALNT10 LRIG2 CD164 RMDN3 CPEB2 NR3C1 CAPZA1 REEP4 MAGT1 PODXL PAFAH1B1 EDA BCL2 SUPT6H CSNK1G2 GUCD1 MBNL1 DCAF12 OSGEPL1 ASXL2 AKAP11 NAA25 PTP4A1 CLDN18 CARD8 COPS2 SRPK1 SNIP1 ZFP91 LYPD3 CCDC71 DPYSL4 HOXB3 APP BACH1 AEBP2 FADD RARA TADA1 ECHDC1 STK38L ZNF207 SLC19A2 VEGFA FOXJ3 S1PR1 SIPA1L2 BCLAF1 CSNK1A1 RTF1 UST SMAD2 FOXO3 TAB2 DEDD GADD45A POGZ ZNF281 CDV3 SPARC INPPL1 WNT1 ISCU TRA2B ARPC1A OMA1 PPP3R1 JAG1 SLC16A2 RPL37A IRF2BP2 RANBP2 TOPORS ZBTB18 PDGFRA TM6SF1 KLK1 USP38 SNX7 N4BP1 JUND SPART DCUN1D3 CCND2 NUFIP2 RNF44 PJA2 DLG5 RELCH TMEM248 JMJD1C FBXL19 EBAG9 WAPL ADGRL1 CCND1 CFL2 TRIB1 MTFR1L RBM47 SPDEF TBX19 HOXA3 CERS2 ITGB4 KLF11 SMC1A USP25 CS HIPK3 TFRC CCNT2 EPHA7 ANAPC16 LSM14A LAMP1 KANSL1 PRDM2 NFKB1 JARID2 ZFP36L2 SLC7A11 FGF18 SEC23A CASP8AP2 LDHB ZNF385A CDC42 PIK3R2 DNAJC8 APOOL PACSIN1 FERMT2 ERF KLHL20 OXSR1 NPEPPS G6PC3 KLHL3 RANBP3 FBXO22 LUZP1 CDC14B UGP2 SOCS4 FAM76A DUSP2 AP3M2 PNN NFATC2 MYC SNX27 TMOD3 SEMA4C RAB22A SLC9A6 SNX16 GOLPH3 SPTSSA CPAP MEP1A ENTPD4 TMCC3 HNRNPF EYA4 NOLC1 BTBD7 BTG2 DLK1 STRN3 TPD52L2 RTKN2 COPS7B GALNT3 ZFPM2 TIAM1 FOXA2 THAP11 NID2 ANKRD46 IPO9 PRRC2C PYGO2 NFATC1 RARB DBNL CCNE1 FKTN BRPF1 BHLHE41 PGRMC2 MYB FJX1 MOV10 PDE4D LAMC1 PLAG1 FAM167A DCUN1D4 AACS AGTR1 TSPAN5 CEBPB SOWAHC DLX2 CSDE1 SLC35B3 ZEB1 ZMYND11 YY1 SHC1 CRTC1 EID1 MID1IP1 KMT5A TESK2 SIN3A STX16 CDC37L1 RNASEL CDCA4 SENP1 PTPN4 HNRNPA3 TSC1 GAS1 AKT3 HMGA2 BMP1 ATP2B1 PCNP SFPQ RBBP6 CRK FEM1C HNRNPU CHRNE BRD4 C5orf24 ARPC5 PDCL PIM1 ZNF703 TPPP3 GOT1 DIXDC1 FAM117A NFIB SOX12 TGIF2 SHTN1 HOXC8 YWHAZ LDOC1 SPI1 NPTX1 CEPT1 MMP9 NDUFA8 MAPRE1 ATP8B2 ELAVL2 ZNF622 EVI5L HNRNPH3 ARHGAP1 SLBP SLC7A5 AP1S1 ANXA11 HIF1A RNF4 ELMO2 TPD52 HSDL2 GTPBP2 MAPK11 MAP2K1 RAD23B JUN COXFA4 FBN2 GPC4 ALDOA PDCD6IP MTMR4 EPC2 WEE1 TRA2A MAP3K4 TSN AGO3 MIDEAS BDNF KIF3A PIP5K1A ADAT2 FGF7 PEG10 MLLT3 DNAJB14 SLC25A3 GOLPH3L TOM1 UBE2Q1 PPM1D CHAC1 KLF12 NXPE3 WIPF1 MLEC TAB3 CREBL2 OGT CTDSPL PEX5 RUNX1T1 RPS6KB1 BAHD1 TRIP10 NOTCH2 GGNBP2 HDDC3 TMEM87A SLC2A3 ARPC1B ZSWIM3 DAB2IP HES1 PPP2R5C TBP MOB3B OBI1 CCNE2 MSH2 CDK17 QKI PYM1 EP300 TLNRD1 LYSET PHF13 TCF12 MBNL3 MCL1 HOXA10 RSBN1 MARCKS TP53INP1 HMGA1 AURKB PHKB ATP11A E2F7 ARK2N ISOC1 PKIA EMC4 FZD5 MYO1C EFNB1 ADAM17 CYP26B1 SRPRA RHOA TRPS1 DLL4 RNF38 SKAP2 FAM91A1 CTNNB1 DESI2 SPEN NCAM1 GOLGA5 CAPZA2 MMP3 HDHD2 RNF217 EIF5 ARID1A MINK1 CDC25A HAS2 TTYH3 QPRT GATA6 TMED9 GAPVD1 MEX3C GNAI2 BCORL1 SMCO4 SIRT1 PRKAR2A BACE1 BRD1 CUL2 SATB1 FBXW2 CAMTA1 C19orf47 HNRNPK CDH1 REST FAM117B AZIN1 FSTL1 SSH2 PPP1R12B RABGEF1 ZRANB1 RNF2 VCL RAB11FIP1 MPP1 LBH PDIA6 INSIG1 GALNT1 LIN28B PROSER1 XPOT HSPA4L LATS2 MAL2 ERBIN PEA15 RETREG2 ANKRD13C ACBD3 ZFR UGDH SMAD5 AP1AR MAPKAPK2 MED13 PHLPP1 MED1 ARNT ILRUN VPS45 RERE PRKACB CHEK1 TIA1 GMFB FUNDC2 TSC22D2 OTUD4 CERS6 WIPF2 UBP1 SLC35A1 PPP6C SUN2 STXBP3 DSTYK DEK SGK1 PPIP5K1 UBE2V1 MAP2K4 PRDM4 MAF DLC1 MTCL2 PHAF1 CRIM1 SUPT16H CDC25B RIDA RHOT1 BCL11A RXRA ZCCHC24
Column: 1479-5876-11-169-S3.xls-Sheet1-Unnamed_3

Genes (1043): CTDSPL RECK MTAP PIK3R2 LEMD3 DICER1 OGT PPM1D NAA50 LAMC1 DBNL BCL7A S1PR1 TAB2 KLF11 SYPL1 VWCE THRB BCL11A CRTC1 GIGYF1 AP3M2 HNRNPH3 CITED2 CREB5 NR3C1 GLCE TP53BP2 NIN EIF4G2 EFNA3 DSTYK CRTC2 NR2C2 CELF2 AP2M1 SMAD5 IGF1R BRD1 RNF144B NFIX UST POGZ PDS5B TENT5A H3-3B HIPK1 ASF1A CENPF SOCS6 TFAP4 CCNE1 MIDEAS CLTC FSTL1 TIA1 PDCD6IP RNF38 SMARCD2 JPH1 CYP26B1 DEDD RAD23B HIPK3 EIF5A2 CHAC1 MCL1 PHF13 PITHD1 MID1IP1 TTC8 KANSL1 UBR3 SYVN1 MED14 PIM1 AMPH TMEM248 CD320 CMTM4 NPEPPS NUMBL CPEB2 CERS2 RIDA CRIM1 MEIS1 RAB6B OMA1 HMGXB4 ZRANB1 TRA2B SPTY2D1 TPD52 FKTN INSIG2 GALNT3 PALM SMAD4 CD44 TNKS2 MNT HIVEP2 MOB3B LATS2 SESN1 PDCD10 ELMO2 PPP3R1 TULP4 ZFP91 TAB3 TLE4 DYNC1LI2 STX16 PYGO2 DPYSL4 REEP4 NFE2L2 KREMEN1 DOT1L PHF1 HNRNPH2 SIX4 SIN3A NUFIP2 BACE1 PEA15 RAP2B FRS2 GNPDA2 RMND5A RAB21 NID2 CYP1B1 KIF5A GMFB CSNK1A1 OSGEPL1 BHLHE41 SMAD2 LMNB1 TMED9 DDIT4 BAZ2A GOLGA3 DDX3X KDM1B TRIB1 STAG2 MSH2 CDKN1A DUSP2 SKI CANX LIN28B OBI1 SGK3 FRYL ECHDC1 SP3 GOLPH3L AZIN1 ENTPD4 PJA2 TESK2 MRPS25 WEE1 MCM10 WNT3A USP25 CDV3 APPBP2 SLC35A1 CREB1 VCL NBEA PAN3 PPP1R15B CUL2 PBLD MCPH1 CCNK QKI DIMT1 TOPORS APP EBAG9 ZNF462 FGF7 ZNF622 PDIK1L CHSY1 CNBP LYPD3 PPP2CA COXFA4 HDHD2 MBD1 XPO7 YTHDF1 TGFB1 ZNF367 SLC7A1 STK39 CDK6 IKBKE LBH SYAP1 DCAF12 MFN2 CNTNAP2 CSF1 HNRNPA3 ZSWIM3 MTCL2 SUZ12 YY1 PODXL SLC19A2 SRSF1 RPL22 JMY KLHL12 FBXO11 HMOX2 CCND2 CD83 GALNT10 SATB2 CASP8AP2 NSL1 ABHD2 LSM12 CDS1 BTG1 NUP58 TENT2 SPRY2 UBE2V1 AQP11 PHAF1 SLC2A3 DLC1 XPO5 RCHY1 RETREG3 SLC10A3 PRKACB FOXP4 YIPF2 PCNP ING3 SS18 MAP2K1 KIF23 ZNF559 HNRNPAB NFKB1 MAZ CSNK1G2 SOX4 SYDE1 CD24 STAT5B ADGRL2 CEPT1 CADM1 JADE2 RGMB ZIC5 COPS7B SLC16A9 FAM167A ARPP19 PAQR9 ACBD3 PHLPP2 KDM4A PKIA SIAH1 TP63 CTNNB1 AGTR1 SESTD1 RAI14 CDKN3 STK38L JAG1 TENT4B RAB7A CBFB TSPYL2 CCNA2 FUBP3 NR2F6 MMP13 PHKB SPI1 ST6GALNAC3 RANBP3 SOX5 CNN3 NDUFA8 MATR3 TXNIP SLC7A5 GLTP MAPKAPK2 TRIR SLC25A3 SCAF1 RRAS TMEM87A MEX3C TMEM14A KDM6A USP38 NPTN COPS2 RETREG2 B4GALT3 BAHD1 ARRDC4 CDC25A NIPSNAP2 SMC1A PHLPP1 LRRC59 ZFPM2 RLF CASP3 CS RPL37A NAA25 CYRIB TTYH3 TCAIM ARF1 MTNAP1 ATOH8 FBXO33 CREBL2 JAZF1 TAF15 PRC1 ARFGAP2 CDK17 KLK10 ISCU SLC39A10 ILRUN SRRM2 WIPF2 TSPAN5 CFL2 PKD2 DYRK1A METAP1 HIF1A STRN3 MFSD6 KIF22 SRSF3 BOD1L1 RABGEF1 FOXA2 FOXN2 CBX4 PRDM1 GRB2 FYCO1 FAM117B GARRE1 UBR5 GIT1 ZBTB33 AKAP11 TMEM9B SPRED1 SALL1 RSRP1 ZNF226 CLDN18 PA2G4 HIC2 SEMA4C ACTA2 FGD4 VASP CALM1 ATP1A2 YWHAH HSPA4L MAGT1 SP1 ANAPC16 RSBN1L SRPRA GPSM2 SOCS4 ECT2 SATB1 PPP1CC KCTD12 C19orf47 FOXJ3 DNAJA2 SPEN POLE2 MYC AP3M1 EPC2 AP2A1 ARHGEF3 IRF2 JMJD1C GOT1 FOXP1 CFH SENP1 ZNF703 YTHDF3 KMT2A PPARGC1A LUC7L2 AACS FLOT2 PTEN CAPZA1 DCUN1D4 UBAP2 DPYSL5 MAPRE1 ENAH ARPC5 TLNRD1 VEGFA MED12L AHNAK RNF6 SUCO KIF21A FAS GRIPAP1 MINK1 TSN KCTD18 RARA TBX3 SAR1A UBP1 NABP1 CARD8 HMGCS1 MAPK11 PDIA6 MYO1C CCNE2 RASGRP1 SH3BGRL2 VPS45 UGP2 FEM1C VPS4A MYB VPS26A GALNT7 TADA1 TOMM6 TRAPPC8 CHRNE MEX3B APOOL ZMYND11 KPNA3 NME1 YTHDC1 ETNK2 CDH1 BRCA1 RAD51C LAMP1 OXSR1 PPIP5K1 RAB22A GRSF1 YOD1 VAT1 PRDM4 NDUFS4 MARCKSL1 TMEM109 FOXO1 COL13A1 SOWAHC RNF217 ZNF644 FAM13B CDKN2AIP NDEL1 CCAR2 ST14 BIRC6 WDR37 HOXB8 GPR85 ZNF281 HNRNPF TRIP10 IRF2BP2 AXIN2 ARK2N FOXJ2 MAP3K3 ELAVL1 HSPA14 SOCS5 SESN3 TBPL1 HYCC2 ROCK2 DESI2 RAB11FIP5 MAP2K7 GSPT1 ALG11 NFAT5 SMAD7 PPIF RB1CC1 RELCH LONRF1 PEX5 PDGFRA HMGA1 EFNB2 MAF1 PNKD PLEKHA4 MAML1 RNF125 SMG1 UBE2D2 ZNF385A HACE1 SPART RNF145 G6PC3 PPP6C RARB CBL DIXDC1 TMCC3 TIAM1 HSPA1A TNRC6B PSMA1 RO60 PPP3CA PDCL CMPK1 FAM76A GTF2H1 OSMR SCN1B ALDOA SFPQ FBXW7 FZD5 BPTF ANXA11 AKT3 CCND3 PNN RHOA NFATC1 INPP5D LRIG2 HMGA2 HEXIM1 STX11 TBX19 FBXL19 REST UHRF1 FBXO28 NCAM1 SLC25A23 ERO1B C19orf73 UBE2W CCND1 COP1 HDLBP C5orf24 CAP1 PMS1 LRRC57 ATXN1 SPTLC1 TBP DYRK4 MPP1 TIMELESS FOXO3 SLC7A11 GOLPH3 AEBP2 LARP4 JPT1 DCP2 PBK SLC60A2 CD164 LUZP1 RANBP2 PTPN9 MAF MAPK4 SNCA PFKP USP15 KCTD5 CRYBG2 GID4 CDC37L1 WAPL MR1 DAXX MFAP3L CAMSAP1 BACH2 FERMT2 FNDC3A CPD CCL8 PPP2R5C EPHA7 MIER3 ANK2 ZCCHC3 BMPR2 SCML1 RP2 FGF18 ATP1B1 DNAJC8 E2F7 TUBB2B EID1 EMC6 ASXL2 RXRA SPHK2 BTG2 BRPF1 ARHGAP5 TXLNG ZFHX4 PELI1 PIK3R1 SIAH2 SGK1 PHF6 PAFAH1B1 RAD54L ZHX1 SKAP2 BDNF ZBTB18 C1orf21 FITM2 SDCBP2 FOXP2 MBNL3 CLPX PRIM1 PDCD4 ADNP BCL9 WIPF1 CRK ITSN2 PTBP1 ADD1 SLC35B3 CDC73 CAMKK2 CAPRIN1 CAMTA1 TRPS1 PAPOLA SNX7 LTB TM6SF1 MEP1A ID4 NT5DC1 MARCKS MIGA2 WDTC1 THAP11 CBX6 RAB6A SERPINB5 CDC14B TOM1 C1orf52 RTF1 PCGF3 RHOT1 AKT2 FUNDC2 HNRNPK GNB2 PCBP1 SUPT6H TGFBR3 KDM3B AFF4 LRRFIP1 FADD KBTBD6 BCORL1 RDH11 AGO1 MOV10 ATP2B1 BLMH ASXL1 ARID1A TMEM237 LCOR ZNFX1 MET KIF3A DLK1 EFNB1 KPNA6 NFIB MTPN ADORA2B PDHX QPRT PHF21A N4BP1 SOBP PRRG1 PRPF39 RAB5B ARMCX3 PTP4A1 VEZF1 EMSY RBM47 CXCR4 KBTBD8 KLF9 DNAJC27 UBQLN1 CDC40 MKRN1 C9orf40 OTUD4 VAMP2 SSH2 WSB1 MAP3K20 GSE1 ZEB2 CREBRF MAP2K4 AGO2 OXR1 SNX9 RABEP1 MTFR1L UGDH HOXC8 SMARCD1 PLAG1 FAM81A GGNBP2 HAPSTR1 SRSF5 PPP1R12B SUPT16H NR1D2 MBNL2 KLHL20 CASP2 TMEM168 FAM91A1 UBE2J1 SSX2IP ATP5MC3 PEX11G MRFAP1 PRRC2C ADM ING2 HOXC6 FAM117A NXPE3 CCNL2 TPM1 CDCA4 MED28 REEP3 GAS1 SRSF11 SNIP1 HERPUD1 SUN2 ZNF207 LEF1 WWP1 PBX3 DR1 ZNF800 EIF4G1 MTMR4 MFSD2A SCAMP1 HAS2 NFATC2IP CHEK1 NAA16 ISOC1 PALLD UBE2Q1 BCL2 NUP54 BACH1 CEP350 PRR15 CPAP BICRAL MBNL1 TLK1 GOLGA5 TSC22D2 BAP1 MYCN MAP3K8 CCN1 ICMT CHTF8 ARL5B DPP8 ACVR1B IL12A RUNX1 GPATCH8 ZKSCAN8 OTULIN MICA ELF2 NPTX1 ERBIN PURB RAB11A LMTK2 HES1 GBP3 RHOC TRIM14 CAMK2N1 GNAI2 MORC3 TUSC2 DYRK1B HOXA10 JARID2 E2F5 TFRC SETD2 IL6R POU4F1 EGLN3 ST6GALNAC6 PIP5K1A SLC35F6 RNF103 CSDE1 PLAGL2 ZFR NRIP1 TPPP3 DNAJB14 SEPTIN2 NFIA DLL4 BCLAF1 PHC2 TRAF6 SOCS1 ELL2 HOXA5 SHTN1 LYSET PPARG HDAC4 SRPK1 DCUN1D3 BAZ1A PCGF5 LDOC1 GATA6 ATP8B2 RAB11FIP2 ADAM17 SZRD1 MYCBP SEMA6A MCU WWC1 NOTCH4 TMT1A ATP11A UBE2D3 MAT2A NETO2 HSDL2 EN2 ZZZ3 AUTS2 PTPRD LARP1 VLDLR EYA4 SIPA1L2 TIMP3 RBBP6 EDA SS18L1 DEK CAPZA2 KLK1 TBC1D19 GTPBP2 DTX3 E2F3 SYS1 GNAI3 GADD45A STXBP3 ELAVL2 RNF44 SNX16 WNT1 CCNT2 TMCC1 SPPL3 BTAF1 RSBN1 SDC1 C9orf78 EFHD2 RNF41 RPIA SLC9A6 LMNA ZKSCAN1 PRKAR2A GNG12 GPC6 LSM14A UXS1 CDK16 SLC16A10 TGFBR2 TPD52L2 NOTCH2 SP6 SLC39A11 CALM3 AGO4 COLEC12 FBXW2 TSC1 TNFAIP1 MEPCE TGFBR1 PRRG4 CPEB3 PLCB1 RASA1 CDC42 ARHGAP1 HNRNPU CCDC71 AVL9 GPR63 XPO6 DAZAP2 PTGFRN CPEB4 CDK13 ANKRD13C EVI5L E2F1 JUN GOPC GSC TBC1D2 TMEM100 RNF149 IRS2 RABIF CEBPB SF1 S100A10 PRDM8 COPS7A RNF26 ILF3 FAM3C HUWE1 RUNX1T1 STK4 RAP2A ELL3 SPATS2L XPOT APAF1 CYB5R4 DERL2 SIRT1 ZBTB41 LIFR RAB11FIP1 BRCA2 NFATC2 ARPC1A MAP3K4 GPC4 HOXA3 ADAM9 HERC6 RNASEL PGRMC2
Column: 1479-5876-11-169-S3.xls-Sheet1-Unnamed_5

Genes (821): SOCS4 NUCKS1 AKT2 DLK1 EVI5L GTPBP2 JMY CCNJ CARD8 ZEB2 PPP3CA PHAF1 ETNK2 JUND NACC1 PRIM1 ARID4B SP1 RAB6A ACSL1 MED13 EGLN3 SPTSSA NFIB VOPP1 PRKCE SKI STX16 MBD1 DCTD MARCKS PURB TCF20 STRBP CNTD1 DAXX TP53BP2 EXTL3 NR5A2 CORO1C LONRF1 MTAP AXIN2 SCP2 NFE2L1 XPO6 EDA TSPAN5 GNAI3 SP3 FOXF2 JUN GOLPH3L CASP3 LAMC1 CCN1 ITM2C VIM ANXA11 E2F7 LPP AKT3 HMGA2 LMO4 DOCK1 LDOC1 GID4 NUP54 SRPRA CUL4A RAD51C IRF2BP2 HNRNPU SPRED1 ATXN1 MIA3 QPRT ZFHX3 RNF41 SYNGR1 MYB TSPAN14 NPTX1 RAC1 TOMM6 MSH2 ZIC2 RPL37A NUP58 PPP3R1 PAFAH1B1 THAP11 GPHN ENAH ZDHHC5 RNF217 PJA2 HACE1 ROCK2 NCOR2 FGF9 CAPZA2 MYRIP ARHGAP12 UGDH USP25 ARL4C FERMT2 ZNF462 SOCS1 CTNND1 SLC7A1 NCKAP5 CDK2 KLF9 PNN PFN1 PPP1R12A SLC33A1 GNAI2 CD164 KIF5A ACTA2 OSGEPL1 ARHGEF2 RNF19B MEIS1 LUZP1 MXD1 DESI2 DNAJC16 TBX19 ARHGAP1 ZNF559 CEBPB CAPN15 RABIF GLYR1 SMAD7 SLC39A13 CYP26B1 CTDSPL CDC25A LDHB MYC HECTD1 MID1IP1 KPNA6 NRAS RBBP6 CYTH1 MEPCE PALM FBXO28 SNX3 CYRIB RNF11 SON SOCS5 RASGRP1 FAS XIAP CRIM1 FGF7 TLK1 RARA GATA3 BMPR2 CS NUMBL JARID2 VEGFA COL1A1 HOXD10 BHLHE41 TPM1 ADAT2 SKAP2 TAOK3 CHST10 TAOK1 LSM14A SELENOI SMG1 OBI1 RNF44 TAB2 KBTBD8 PRKAR2A UBAP2 PPARGC1A AEBP2 DOCK5 KLF12 PDCD4 CCND3 CHAC1 HNRNPK PLAG1 TGFBR3 YIPF4 SS18 FUNDC2 TFAP2C PDCL TIMP3 RNASEL HECTD2 TRA2B UBE2H LRRC59 PIP4P1 HIC2 YWHAZ CERS2 SMARCD1 MTCL2 STRN3 UBE2D3 ZBTB10 ADGRL2 GLIPR1 ZNF703 BTG2 TBP SLC35A1 SPAST DIMT1 YWHAH BDNF SUPT16H SMAD4 MTX3 CNTNAP2 MAF1 HNRNPH2 ROBO1 CNBP CAMTA1 ADO CELF2 DDAH1 SMAD2 SCAMP5 DYNC1LI2 JMJD1C MIGA2 TENT4B RRAS NCAM1 TMEM198 GALNT10 VCL CCNE1 ZNF217 RMDN3 SLC7A11 HMGA1 KANSL1 XPO5 RAB21 MSRB3 HNRNPH3 HNRNPR C1orf198 YWHAG BSDC1 SOX5 GPR85 PACSIN1 ITPR1 ODF2 TRIB1 COX7A2L H2AZ2 PHKB RNF144A YTHDF1 NAB1 LCOR FAM81A RMND5A COPS7B WWC1 RIDA TAF15 PDIA6 AP2A1 KLF11 STXBP3 TPD52L2 GOLT1B CSRNP2 LMNB1 SLF2 CALM2 POU4F1 MAF JAG1 NMU QKI FAM117B ACP2 ZNFX1 TMEM97 WNK3 UGP2 SSR1 RYK CEP350 DCUN1D3 ELL2 RDH11 SEC14L1 WIPF2 ZNF281 TRAPPC8 PHF13 AP3M2 TOM1 SENP1 VAT1 SOWAHC MYCN OXSR1 NOTCH2 ADAM17 FAM53C TM6SF1 RAVER2 MNT RAD23B ZFP36L2 FAM3C MAP3K4 HIF1A CLDN18 EFNB1 AP1AR ZNF644 PTPN4 CFL2 ELOVL2 MEP1A SLC9A6 STAM2 LRRC8A NT5DC1 FBXO34 TP63 NDUFA8 HIVEP1 TMEM50B GPATCH8 SIN3A EID1 USP31 FOXP1 EBF3 PITPNB BPTF IPO8 CLPTM1L RND3 MTMR4 DNAJC8 ASXL2 OMA1 CSDE1 ADM DUSP2 BCL11A N4BP1 PLOD2 ZBTB18 HCN3 AMOTL2 DNAJA2 RAB6B DCAF12 SDC1 CUL2 CPAP SPATS2L PCBP1 PRDM4 COPS2 TGFBR2 MAP3K3 PDE4D MXI1 PRDM16 TMEM25 PAWR KDM3B RHOT1 CD320 PCNP CRTC1 AKAP11 FOXO1 HOXA10 MET PMS1 HAS2 LYSET PIP5K1A MYBL1 ELAVL2 SOX4 SNX16 HES1 XPOT TIA1 SOCS6 LEMD3 SGK3 EVI5 PRPF38B ACBD3 EPC2 SPEN E2F5 BRPF1 LRRFIP1 ATG9A HMOX2 ATP11A CCNE2 TTYH3 APOOL CLOCK MINK1 PPM1D TRIP10 EBAG9 MIDEAS SPTBN1 CIRSR CDK6 RTL6 RUNX1T1 RBFOX2 TBK1 RHOC UST STK35 TBPL1 CPEB4 SCD MTFR1L PAPPA PELI1 USP15 ZNF367 SALL1 RAB11FIP2 MBNL1 RAP2C KBTBD6 C1orf21 PEG10 YWHAB YTHDC1 TCAIM SH3BP4 SPRED2 CCNT2 ZCCHC3 RETREG2 DNAJA1 PRRG4 RNF38 HERC6 CBFB CCNG2 TAB3 WIPI2 CASP2 TMBIM6 PROSER1 SEMA4C MAL2 RTF1 UBE3A MBNL2 KLHL28 SLC16A10 DEK S1PR1 HOXC8 LEF1 GAS1 CRK PLPBP BCL9 SRPK1 SYS1 CCND1 MAP2K7 AGO1 MSL2 ARIH2 UBE2V1 WT1 TRPS1 GPR63 ARFGAP2 GIT1 SATB1 TPD52 SSR2 IKBKE CADM1 GALNT3 FAM167A FADD NFATC2 H3-3B SLC35A2 AP2M1 HIPK3 HOXA3 HDHD2 RAB11FIP1 STK17A CREBL2 HTR1B NFATC2IP FOXJ3 MAP2K4 SYVN1 CYFIP2 RAB23 COXFA4 BCL2 RNF207 SATB2 DYRK1A RGL1 DLL4 TMED7 GALNT7 FBXW7 HAPSTR1 FYCO1 CDKN2B CPEB2 WEE1 RBM47 APP ZFHX4 CALM3 BAZ2A WAPL LRCH2 TSN TMCC3 RALGDS CUL3 KDELR1 CDCA4 KLF4 ENTPD4 CHEK1 SH3BGRL2 RASA1 VPS45 XPO7 XRN1 RAP2A RNF144B VAMP2 FHIP2A CCDC71 HOXB3 TFG SSH2 DHFR PHLPP1 MAP2K1 MED17 MOB3B ZSWIM3 SNX17 YY1 SPTLC1 ZRANB1 WIPF1 BACH1 DIP2B CDKN1A SERPINB5 CELF1 CAMSAP1 C19orf47 ADIPOR2 SESN1 UBR3 VASP LRIG2 MTNAP1 PPP1CC VPS4A SIPA1L2 APC BACH2 TPPP3 LASP1 SPI1 LIN54 ISOC1 ACTG1 SLC7A5 GATA6 DEDD RIMS4 ZIC5 ZRANB2 NUFIP2 G6PC3 ZNF385A SPPL3 UCK2 SIRT1 BCL7A PHC2 PYGO2 OSMR PODXL GAN CNNM3 PIK3R2 ID4 PPIF FOXN3 MAPK6 HSPA1A MTPN AGTR1 CLSTN1 GLCE KLK10 RP2 CPD FOXK2 GGNBP2 CDC37L1 SEC61A1 FUBP3 ARL5B HSPA4L DCUN1D4 MCL1 GPCPD1 ZNF207 FCHSD2 CASP8AP2 ARF4 TSC22D3 RANBP3 RCOR1 ALDOA ANAPC16 WDR33 OGT POGZ PGRMC2 CDC14B SOX12 PEX5 SLC35B3 AACS EGR1 PPP2R5C EIF5 BLTP3B FAM76A ISL2 JDP2 GNB1 SMAD5 PDGFRA ADGRL1 SGK1 CCSAP WNT3A ZMYND11 DBN1 RNF125 UVRAG ANKRD27 TRIM9 ISCU CAPRIN1 PDCD6IP DPYSL4 NAA15 KIF3A PAN3 RSBN1 SMARCD2 FZD5 CDK17 PYM1 PTEN MAPRE1 DCP2 PKIA PEA15 CHSY1 ARPP19 SIAH1 ZNF622 TOB1 ARK2N ATP1A1 KBTBD2 ESRRA TSLIG3A E2F1 STAG2 AZIN1 ZNF143 GRB2 CCND2 ANK2 AGO2 CTDSP1 COPS7A CBL SLAIN1 GOLGA5 TRIM2 BRD1 WNT1 SOBP NFATC1 SNX4 SERTAD4 KIF23 INPP5D NR3C1 LATS2 CNOT6 FMR1 CIC UBE2G1 RECK RNF111 BCORL1 RSRP1 ASF1A SAR1A NAA25 SLC6A6 NR3C2 ERLIN1 GOPC SLC10A3 TLE4 MAPK11 FOXO3 VKORC1L1 PLEKHB2 HSDL2 SDC2 RHOA OSTM1 PPP2R5A DDX3X CREBRF KLK1 MATR3 VPS26A CHRNE UBE2Q1 TOPORS KCNA6 SYNGAP1 E2F3 SLC2A3 PPIP5K1 ELL MEX3C GPC4 DSTYK ILRUN PPP6C KLC2 DCAF7 BPNT2 ATP1A2 SREK1 TGFB1 BACE1 EFNB2 IL6R SMNDC1 RPRM NBEA YAP1 GTF2H1 PIM1 SEC23A ECHDC1 KIF21A RARB PTP4A1 HDDC3 EYA4 APAF1 DAZAP1 CREB3L2 CDV3 IGF1R CELSR2 IPO9 LAMB3 UBP1 ARHGAP5
Column: 1479-5876-11-169-S3.xls-Sheet1-Unnamed_7

Genes (777): ZKSCAN1 EBAG9 BCL9 ATP1A2 CCNL2 SOCS1 TMEM50B PRDM2 LAMC1 CASP8AP2 ATXN1 PPIF CAPZA2 SHC1 C19orf47 GPATCH8 ZNF622 PAN2 ZNF367 FAM76A ARHGAP1 RAP2B SON LATS2 LIN28B RERE TSPAN5 KLHL20 SSH2 MYH9 HECTD2 ARIH2 SLC16A1 MMGT1 CDC73 FBXO11 EFNB1 POGZ MAZ SDC1 FGF9 TP53INP1 KBTBD8 SPPL3 EID1 WNT3A FZD5 PAN3 ARAF PPP2CA PDCD6IP PLOD2 TRIM29 DSTYK PIP5K1A WEE1 GALNT1 MBNL2 KLF11 LRRFIP1 MET CELF2 RHOC FOXK2 PALLD TRIO GTF2H1 XPO6 COPS7A PDS5A OGT SLC2A3 CXCR4 TAB3 PYGO2 FBN2 CASP3 ZRANB1 GAS1 YTHDC1 CHAC1 LIN54 SP1 CDC42 QKI ELAVL2 MEX3C SMARCD1 MAPRE1 TOB1 KPNA6 HAPSTR1 MAP3K4 FEM1C LYPD3 MYC CALM1 HNRNPH3 LMNB1 AKAP11 INO80C UBE2Q1 STAT5B MLEC USP15 PHLPP1 EVI5L CTSC USP38 PDGFRA SALL1 POU4F1 ISOC1 HOXC8 CDV3 MBD1 ADGRL2 SUPT16H MTMR4 CCNE2 COPS2 PTPN9 TBC1D9B TMEM184B SNTB2 TCF20 SLC31A1 SPRED1 RNASEL PMS1 LBH HSPA13 YY1 TSC22D2 SNX27 HNRNPAB CAMTA1 ADAM17 TPD52L2 TBP PTPRD EYA4 ADAT2 SYPL1 CD2AP CHRNE SIPA1L2 DIXDC1 INPP5D ZEB1 BRPF1 MED28 CDC25B GTPBP2 UXS1 SCD DCTD EGLN3 DCUN1D3 HES1 HSDL2 SOX4 PJA2 GATA6 ZSWIM3 SPTSSA NAA25 OMA1 HDHD2 POLE2 PDIA6 PPARGC1A XRN2 COPS7B TENT2 UHMK1 IFRD2 CCNG2 HNRNPF CBFB MAF1 PIK3R2 HIPK1 SNX4 SOCS5 ITPR3 COXFA4 PRRC2C TLE4 PPP2R5A RXRA SYS1 H3-3B MAP2K7 ARL5B RSBN1 ODF2 SMAD4 RIDA EIF5 SP3 FAM167A MAL2 S100A10 SOWAHC EFNB2 PEX5 RNF41 TGIF2 JUND B4GALT1 RNF111 SLC25A23 TM6SF1 LRIG2 CASP2 PDCL STX2 PLAG1 LRP6 TLK1 ECHDC1 RPL37A RETREG2 ISCU SYNGR1 GALNT7 ILRUN AP2A1 SRPK1 SIRT1 C1orf21 HOXB8 GNAI1 SOCS4 SMAD7 KANSL1 ZNF217 LUZP1 KBTBD6 C5orf24 BACH1 QPRT DNAJC16 HIPK3 ANKRD13C CPEB2 ANXA8 TSC22D3 SKI SERPINB5 OTUD4 RAB22A UBAP2 PRIM1 MUC1 DESI2 ZRANB2 PHF1 OAF TNKS2 BHLHE41 MIA3 ELMO2 KLK1 TSN HSPA4L CLDN18 ZDHHC7 TADA1 BAZ2A GABARAPL2 KLHL28 SYAP1 NR5A2 TRPS1 BPTF FADD TFRC CAPN15 SGK1 HECTD1 CCNE1 PURB TACC1 SLC7A5 RAB6A USP25 CRK KDM3B CYTH1 RARB SLC35B3 RAB11FIP1 GNAI3 CS MAPK4 REEP4 CPD NUFIP2 SLC35A1 ITGB4 FBXL19 MYO1C DNAJA2 TBPL1 TCAIM DNAJC8 NAB1 ADGRL1 NFATC2IP HYCC2 KLF4 MATR3 BCLAF1 PPIP5K1 AP2M1 CUL3 PCNP ROCK2 GRB2 GUCD1 UBP1 STX16 EPC2 FYCO1 E2F5 SCAMP5 YIPF2 SH3BGRL2 ZMYND11 ZNF559 HOXA10 FUBP3 ENTPD4 PHAF1 CREB3L2 PTBP1 SPTLC1 PDCD4 MTPN TMEM109 TMED7 SMARCD2 CAMSAP1 NR3C1 DEK RAB23 FAM117B ZEB2 YWHAH PRKACB ITPRID2 MMP3 STK38L ZNF644 AGO1 UBR3 TFAP4 PFKP IVNS1ABP JAG1 BTG2 MAP2K4 CDK6 SAR1A ZFP91 TOM1 MIGA2 YAP1 LEF1 MFN2 CHST10 CERS2 SLC16A2 FOXP1 PTP4A1 CCN2 RBBP6 VCL LDOC1 RECK GPR63 HMGA1 SPDEF CREB5 NFATC2 RABIF WNT1 CHSY1 PEG10 NUMBL TP63 RAB21 NFIA ACBD3 CFL2 RAD23B STK17A THAP11 TAB2 MSRB3 DNAJB14 DUSP2 MAPK11 TXNRD1 LYSET AP1S1 OXSR1 RABGEF1 DPYSL4 E2F3 RBFOX2 PHF21A ELF4 OBI1 MOV10 KCTD12 CSNK1D LSM14A TMOD3 RARA SATB1 JMJD1C ISL2 UBE2D3 ZNF385A SPEN HSPA1A CDC14B AXIN2 ERBIN OSMR SLC10A3 NFATC1 RNF44 AGTR1 DBNL VEZF1 PEA15 AEBP2 DCP2 CAV1 CCSAP SPI1 UST HACE1 AP1AR SREK1 HMGA2 MINK1 CDKN2B RAB5B STXBP3 PNN PRDM4 ZNF281 ZDHHC5 NPTX1 NFIB FBXO28 COLEC12 RIMS4 ADM KBTBD2 NUP54 SMAD2 KMT5A GID4 RNF217 PROSER1 UGDH CDK17 VAMP2 RDH10 SEMA6A SNX3 RAD51C DAB2IP PRDM16 GNAI2 PDE4D PRKAR2A LRRC59 RHOG C1orf198 DEDD ANXA5 MRFAP1 CUL2 PRRG4 SMCO4 DCAF12 PHF13 AZIN1 FAM53C FAM81A CNTNAP2 TOPORS FOXJ3 SPRYD7 CARD8 VPS45 TRA2A CNNM3 SOCS6 STAM2 DCAF7 RNF144B NT5DC1 NR2C2 CRIM1 CCND2 HAS2 TRIP10 AKT3 TBX19 ARHGEF2 LIF PPP2R5C SATB2 TRA2B CD164 KIF5A BRD1 MOB3B TPPP3 JUN SLC9A6 E2F7 MED17 TIAM1 AACS CREBL2 COX7A2L CHEK1 ERBB3 SYVN1 ALDOA KDELR2 GOLT1B HNRNPU GPR85 RELCH PIM1 NOTCH2 IKBKE EFHD2 SKAP2 SLC7A1 RAB11FIP2 PPP1R12B TRIB1 SUPT6H ESRRA CNOT6 VKORC1L1 ATP11A HDDC3 BACE1 CBL OSGEPL1 SRPRA SLC45A3 NAA50 CYRIB MCL1 FUNDC2 E2F1 PLAGL2 TMCC3 AHR NAA16 MBNL1 CDC25A MYB CAPRIN1 UBE2V1 CNTD1 NCKAP5 YTHDF1 HNRNPK LONRF1 JMY RNF207 CCNA2 ZFP36L2 CYP26B1 CADM1 RTF1 HTATIP2 FOXN3 ZNF207 RDH11 LPP DDX3X NDUFA8 DYRK1A BAHD1 ZNF703 CDH11 PPP1CC HMOX2 SENP1 ZCCHC3 FOXP4 PCBP1 DLK1 BMPR2 GALNT3 APAF1 BTBD7 ARFGAP2 MARCKSL1 KATNA1 CSNK1A1 ZFHX4 TUSC3 BACH2 ANAPC16 SLC33A1 NFIX PRKCE BRD4 GGNBP2 SEC23A MID1IP1 TIA1 IL6R PHC2 MCPH1 INPPL1 XPO5 FAM177A1 CDCA4 DIMT1 MTCL2 CERS6 DIP2B MARCKS DCUN1D4 MAF GLCE ERF WIPF2 UGP2 VEGFA PFN1 FCHO2 TRIM2 CAPN2 MIDEAS GALNT10 WIPF1 N4BP1 PGRMC2 MDFIC MEP1A CTNND1 RUNX1T1 PKIA SEMA4C WDR37 CCND1 BMP1 BTG3 PPM1D SGK3 EVI5 FKTN HUWE1 KIF21A FAM117A PODXL DLL4 DYNC1LI2 GIT1 MTAP NDUFS4 CCNT2 ZBTB18 YWHAZ FAS SNIP1 TGFBR3 TGFBR2 GPC4 ICMT TLNRD1 BCORL1 IRF2BP2 JARID2 CSRNP2 AMOTL2 SIN3A LASP1 ACTG1 TP53BP2 RAB6B MSL2 VASP GOLGA5 TULP4 PSMA1 G6PC3 MAN2A1 CREBRF TAF15 SRSF3 CPAP PHKB GOLPH3 SLC7A11 NXPE3 DBN1 CLOCK SMG7 CRTC1 MNT ATP8B2 PACSIN1 SOX5 LHFPL4 NR3C2 TPD52 MTFR1L MAP2K1 MAGT1 ARL4C SMNDC1 APOOL MYCN HIF1A CALM3 TRIR CDK13 CCDC71 POLR3G CPSF6 SIAH1 VAT1 SMAD5 CCND3 KLK10 TCF12 CPEB4 CIRSR WAPL TSLIG3A ARID4B ATP2B1 EDA RNF26 CEBPB ELOVL2 RRAS MED13 FERMT2 PPP1R15B FOXO3 NBEA PPP3R1 SNX16 MYRIP RANBP3 H2AZ2 KIF23 FJX1 PALM PPP6C RND3 STRN3 RNF38 TAOK3 RBM47 HOXA3 TTYH3
Column: 1479-5876-11-169-S3.xls-Sheet1-Unnamed_9

Paper: PMC3740788
